Source: Rummagene, which extracts columns of genes from supplementary tables. Genes are given as human symbols even where the study used another organism, and not in the table's order.

Genes (6): PABPC1 KDM4C MMP9 BMP4 ADAM19 HMGA2
Column: 41420_2022_Article_1124.nxml--antibody
Caption: PABPC1HMGA2MMP9VimentinN-cadherinE-cadherinKDM4CADAM19BMP4Ki67

Paper: PMC9308786
